Paper: PMC12486794
Source: Rummagene, which extracts columns of genes from supplementary tables. Genes are given as human symbols even where the study used another organism, and not in the table's order.

Column: 12964_2025_2395_MOESM1_ESM.pdf-6-GAPDH
Genes (21): LGR5, HTR2B, NOTCH1, MUC2, SLC6A4, ZEB1, VIM, TWIST1, MAOA, PDGFC, HPRT1, SNAI1, TPH1, NOTCH3, KIT, JAG2, LUM, OLFM4, SLC18A2, JAG1, PDGFRA

Column: 12964_2025_2395_MOESM1_ESM.pdf-7-Neuroendocrine_diff_genes
Genes (16): GNAI1, BTG2, SH3YL1, INSM1, TUBA4A, CHGA, POMC, SCGN, TMC5, RFX6, NEUROD1, ITPR2, SCG3, RAB3C, CHGB, TMEM45B

Column: 12964_2025_2395_MOESM1_ESM.pdf-7-CMS4_genes_in_cell_lines
Genes (12): ACSL5, GPR160, EPCAM, CEMIP, ABHD17C, SERPINB1, EHF, MLLT11, SEL1L3, NREP, NMU, OCIAD2
